Gene lists read by software from the paper's tables and supplementary files (Rummagene). Names were converted to human gene symbols, whatever the organism studied; row order is not kept.

Genes (52): ARID1A ATM BCL10 BCOR BIRC3 BRAF BTG1 BTG2 BTK CCND3 CD79B CDKN1B CNOT3 CXCR4 DIS3 DNMT3A EGR1 EGR2 ETV6 FBXW7 H1-4 IGLL5 IKZF3 IRF4 JAK2 JAK3 KIT KLHL6 KMT2D KRAS MYD88 NFKBIE NOTCH1 NOTCH2 NSD2 NT5C2 PAX5 PIM1 PLCG2 POT1 PRDM1 PRKCB RB1 SAMHD1 SF3B1 SH2B3 SMARCB1 SRSF2 TET2 TMSB4X TNFAIP3 TP53
Column: Table_2.xlsx-Sheet1-Unnamed_1
Caption: low frequent mutations from case 76 and 125 were listed in red mark in **Supplementary Table S2**  Click here for additional data file

Genes (7): ATM FBXW7 IGLL5 KMT2D MYD88 NOTCH1 TP53
Column: fonc-12-858523.nxml--Mutation
Caption: and ATM (P=0.004) mutations than the non-IGH-t group, and the difference was statistically significant (**Table 4**)  Mutation results of all patients and those in the IGH-t and non-IGH-t groupsKMT2DTP53IGLL5MYD88NOTCH1FBXW7ATM

Paper: PMC9201519
